Source: Rummagene, which extracts columns of genes from supplementary tables. Genes are given as human symbols even where the study used another organism, and not in the table's order.

Genes (9): BLM, CDH1, CHEK2, ERCC2, EXT2, MLH1, MSH2, PALB2, SPINK1
Column: goab020.nxml--Gene
Caption: previously (Figure 1). All patients with pathogenic or likely pathogenic variants are listed in **Table 2**  Details of pathogenic or likely pathogenic variants detected via next-generation sequencingBLMPALB2MLH1ERCC2SPINK1MSH2CDH1EXT2CHEK2

Paper: PMC8460096
